Paper: PMC9813306
Source: Rummagene, which extracts columns of genes from supplementary tables. Genes are given as human symbols even where the study used another organism, and not in the table's order.

Column: 13619_2022_143_MOESM4_ESM.xls-Sheet1-Target_Gene
Caption: AUC, Recall, Precision, F1, and Kappa between the XGBoost-based classification models constructed using the **3**  Additional file 4: Supplementary Table 3. List of 54 FDA-approved and failed target genes
Genes (54): IL17RA IL11RA CTLA4 S1PR5 TGFBR1 TLR9 CXCR3 IFNB1 CD3D S1PR1 IL23A TGFB1 PIKFYVE JAK2 IL2RB IL17A RIPK2 IL2RA IL10 IL2 IL12B IL11 CD3G PDE4A TNFRSF1B IL2RG JAK3 TNFRSF1A MADCAM1 IFNA2 IL23R TNFRSF14 IL12RB1 CD3E IL18R1 IL10RA IL6 CD274 IL17RC PDCD1 ITGB7 IL12RB2 IFNA1 SMAD7 CXCL10 ITGB1 JAK1 IFNG IL12A IL6R IL18 RIPK1 ITGA4 LTA

Column: 13619_2022_143_MOESM3_ESM.xls-Sheet1-Gene_Symbol
Caption: To single out our IBD signature, XGBoost was used for intensive feature selection. **2**  Additional file 3: Supplementary Table 2. Annotation of 32-gene signature
Genes (30): FCRL3 H2AZ1 BAHD1 CALM3 CXCR1 SIRAL2 EIF3L PRPF8 BNC2 COL4A1 POMT1 BLCAP CXCL1 NFATC3 ZNF207 IFITM3 RNF167 FCGR3B MMP3 H2BC5 BASP1 WBP2 APOL1 SERPINB2 GALNT2 MUC1 AQP9 PPP1R3E CCL24 HMMR

Column: 13619_2022_143_MOESM2_ESM.xls-Supplementary_file_1-gene
Caption: the integration pipeline of Seurat, an R toolkit for single-cell genomics (Hao et al. 202**1**)  Additional file 2: Supplementary Table 1. Marker genes filtered out with FindMarker function of Seurat
Genes (167): B4GALNT2 MYO1A CXCL5 SLC15A1 SLPI PLEK CLDN4 CYFIP2 CXCL10 DHRS9 CD9 DPEP1 ENPEP MME LGALS4 LCN2 SLC6A4 IL1B SLC5A12 WARS1 PLAU MS4A1 AOC1 PYGB B3GALT5 SLC13A1 SLC3A1 SELENBP1 FABP2 APOA4 CYP3A4 CD55 RBP2 MUC3A CR2 GOLM1 ALPI TMIGD1 CHGA BANK1 STS MMP3 S100P ACE CEACAM5 ITM2C TNIP3 SLC4A4 ZDHHC11 CD22 INSL5 SIAE TSPAN1 SUSD2 MUC17 SELENOP HNF4G APP PCK2 ADH1C SMIM24 CREB3L3 DUOX2 BSG SLC26A3 FAM3B AHCYL2 VIL1 CUBN PADI2 SLC23A1 TM4SF1 CHI3L1 MMP9 MGAM PDZK1IP1 CDHR5 DUOXA2 AQP9 NAMPT MAOA SLC2A1 HK2 ABCB1 PI3 ST6GALNAC1 NOS2 MEP1A SLC10A2 CA12 OAT MUC1 ANPEP IL1RN SI SRI CA1 HMGCS2 ACSL4 ENTPD5 B3GNT7 IL6 HOXB13 XPNPEP2 SLC16A1 NXPE4 CASP5 DPP4 MTTP AQP8 SLC6A14 ICAM1 SLC5A1 GSTA1 C17orf78 MMP1 ZG16 TM6SF2 FAM3D CYP4F2 MAF ST6GALNAC6 PI15 APOC3 PDCD4 MS4A12 MEP1B GDA TFCP2L1 PIGR SLC26A2 MMP12 BACE2 PTGS2 ACE2 CEACAM7 APOB ATP1A1 KCNJ2 NAALADL1 CPO SOCS3 CLDN8 FXYD3 SLC7A9 SLC6A19 CA2 TNFAIP6 ALDOB AQP3 ADIRF CES2 KCNJ13 KRT8 APOL1 CXCL1 FABP6 MUC5B NTS PARM1 CKB CYBRD1 CDHR2 CFTR APOA1 CD177 CEACAM6

Column: 13619_2022_143_MOESM6_ESM.xls-Sheet1-Gene_Symbol
Caption: model. We obtained subtype signature genes from iHMP (74 UC vs 126 CD) and GSE336**5**  Additional file 6: Supplementary Table 5. Annotation of 19-gene signature
Genes (17): HFE ARRDC4 SIGIRR CCND2 SH3YL1 CD4 TSKU PEMT HLA-DQA2 SLC37A2 FKBP5 ERI3 SUPT4H1 KDM8 KLF6 CD59 MT1M
